Gene lists read by software from the paper's tables and supplementary files (Rummagene). Names were converted to human gene symbols, whatever the organism studied; row order is not kept.

Genes (5): NRAS, SRSF2, KRAS, ASXL1, IDH2
Column: 41375_2024_2323_MOESM1_ESM.docx-2-Mutation

Paper: PMC11286512
